Source: Rummagene, which extracts columns of genes from supplementary tables. Genes are given as human symbols even where the study used another organism, and not in the table's order.

Genes (43): PBRM1, DPF3, HDAC3, SIRT3, BAZ2B, SIRT7, TAF1, SMARCA2, BRD3, SMARCA4, HDAC1, ATAD2B, HDAC2, KAT2B, HDAC10, HAT1, KAT7, KAT2A, NAT10, YEATS4, BRD4, HDAC11, SIRT5, HDAC5, CREBBP, EP300, BRD2, HDAC9, BRDT, SIRT6, HDAC7, HDAC8, KAT6B, SIRT1, HDAC6, BPTF, DPF1, KAT6A, DPF2, SIRT2, SIRT4, HDAC4, KAT8
Column: 12885_2023_11401_MOESM1_ESM.xlsx-Table_S1-Table_S1_Summary_of_histone_acetylation_Modification_regulators
Caption: 43 histone acetylation regulatory genes, including 10 “writers”, 18 “erasers”, and 15 “readers” (Table **S1**)  Supplementary Material 1

Genes (38): SMARCA4, KAT6A, HDAC8, HDAC3, HDAC6, KAT2A, KAT6B, HDAC9, HDAC11, HDAC10, HDAC2, KAT2B, KAT7, HDAC4, EP300, TAF1, BRD4, DPF1, SIRT6, BPTF, HDAC5, SMARCA2, HAT1, BRDT, CREBBP, SIRT2, ATAD2B, DPF3, BAZ2B, KAT8, BRD3, HDAC1, PBRM1, NAT10, HDAC7, BRD2, DPF2, YEATS4
Column: 12885_2023_11401_MOESM1_ESM.xlsx-Table_S2-Table_S2_Univariate_Cox_regression_of_38_histone_acetylation_regulators
Caption: 43 histone acetylation regulatory genes, including 10 “writers”, 18 “erasers”, and 15 “readers” (Table **S1**)  Supplementary Material 1

Paper: PMC10546681
